Gene lists read by software from the paper's tables and supplementary files (Rummagene). Names were converted to human gene symbols, whatever the organism studied; row order is not kept.

Genes (621): AKT3, PHF21B, NCAM1, FOXF1, HSP90B1, TMCC1, GDPD1, ZEB1, PLXND1, SCG2, ANK1, GAB2, MECOM, SYNC, ELAVL4, AFF4, NXPH1, ETS2, HLCS, AKNA, TMEM45A, PTGES, KANK1, APOBEC3C, RPRD1A, DENND2A, TUBE1, PNISR, RPL37, MT1H, SEZ6L, RBIS, KCNMA1, EGLN3, CXorf38, HK1, ANKRD52, SNTB1, LMO4, TMEM132B, ITGBL1, PERP, MAML2, GBP5, VCL, CLCF1, CACNA2D3, COBL, RGS16, PPARGC1A, MCTP1, RAB39B, PTPRO, APOBEC3G, PLXNB1, SC5D, SLIT1, NTNG2, SPRY1, CARF, KDM6B, HIPK2, COL14A1, SNED1, LMNA, F2RL2, IGFBP6, ARHGAP44, MSMO1, PLGLB2, GAD1, SRGAP2C, HNRNPH3, PAK6, DAZAP2, SLC4A4, HSPD1, HAS2, CCDC86, CNTNAP1, ELOVL2, SHMT2, AXL, BOK, CRACDL, BRWD1, SLC35F1, SYNJ2, CAMK2N2, TENM1, SP4, PJA2, MYLK, UBASH3B, LGALS8, MT1X, AK9, RPH3A, RAI14, CTSD, SAMD9L, PAXBP1, CELSR3, PATZ1, PSAT1, ST6GALNAC2, FOXO3, DPYSL5, ZBTB47, SLC9A7, PNMA2, CCDC73, FLNC, ITGA9, KIF1A, SYT11, MYOF, MAP3K5, SP8, FBN1, TMOD1, COTL1, EFHD1, MYCN, YPEL1, CCL26, NLK, MT1HL1, QKI, TCF4, EPHB3, SLC44A1, ZNF557, CREB5, MAN2A2, TLE3, ZNF397, HEG1, SOCS1, EPB41L4B, ITGA7, SLC12A8, CCND2, KYNU, ARSB, SDC2, N4BP2, TRIM6, ORMDL2, PHF19, CHL1, RGS12, WWTR1, HRK, RAB33A, CYP1B1, EPCIP, SPOCD1, PPM1E, XYLT1, SHROOM2, SPATA6, PEX1, S1PR3, CASP6, SRPX, ARNT2, OLFM1, SERTAD2, SYT17, METTL21A, QTMAN, AMIGO2, GABPB2, SLC1A3, FIBIN, NPL, COL20A1, ETV1, UBE2H, SLC16A2, GALNT5, NIBAN2, PDLIM7, TRIM36, LOXL1, CAMK2B, WNT5A, SPTLC3, LEPROTL1, SLC4A5, CYFIP2, TNS3, SMARCC2, PDGFA, ALDOA, SNAI1, COLGALT2, GPAT3, CADM2, ZNRD2, MAGI3, HAS3, DSCAM, RASSF3, AOPEP, PURB, WTAP, FUS, MFAP3L, TUBB6, NCS1, IL7R, DHRS2, PDE4DIP, SALL3, NES, RFX3, NCOA3, RGS6, NREP, PCDH19, STAU2, FOSL2, FAM131A, DPYD, AQP1, PKIB, FRY, CD200, TFPI, ZNF655, PLEKHS1, TNRC6C, GPC6, IGSF10, SERPINE1, DKK3, EIF1, PDXDC1, SLITRK2, ZNF24, SEMA3C, DBP, FGF2, PYCR3, ALDH3B1, ABI3BP, ATP2B4, PTN, ZNF91, PGAP1, PLEKHH1, TOX3, NEXN, SRGAP2, ELMO1, COL5A1, GABRB3, ARHGAP6, TSC22D1, SLC2A3, OLIG1, STOX2, RALGPS1, HMGCS1, MMP16, MSI2, PLGLB1, CHN2, OLFML3, ID3, IFI30, CCDC82, ADORA2B, GDPD2, ST6GAL1, TGM2, ZNF644, TAGLN, TRIM32, HSPA1B, ZEB2, CHST11, SMAD6, COL5A2, EML1, PALM2AKAP2, PKM, PLPBP, ALPK2, ANXA4, CYRIA, FBXO32, TPM4, MAP3K14, MEGF11, LY6K, KLF12, EPB41L5, SNAI2, MYO16, RAB26, SHC3, ABCC4, POU3F2, HOMER2, CCDC88A, TG, TFAP2C, LTBP3, MAP2, ATF3, OLIG2, GALNT2, LRRN1, TMEM250, AGAP1, CEP68, KCTD9, NAV2, KLF5, FGF14, SLC16A9, ASNS, TLE1, BACH2, PRSS23, CLDN11, LRRC4C, CTH, SPTBN1, ADRA1A, MT1F, TIMP3, SESN2, HNMT, DST, TRA2B, NRG1, MTX1, RUSC1, FLNB, TET3, MGAT4A, DHRS3, RPS6KA2, ENAH, NFIA, ADGRB3, SORL1, EIF2AK4, CAV2, TLN1, ALK, SHB, STC1, SLC1A4, CDC42EP1, CRYAB, CXXC4, S100A10, LPL, PCDHB6, ATOH8, EIF4A2, FAM184A, ZSCAN31, MACROD2, CARHSP1, PAWR, ELL2, UNC5D, ADGRV1, NAB1, CRACD, SEC14L2, TLL2, MYO1C, SPHK1, MTR, NDUFAF6, SCG3, CPA4, SESN3, HSPB8, TIAM1, IL1B, WNT5B, CAVIN1, CTTN, IPO9, ADRA1D, ATP8B1, KCNA2, STAC, ZHX2, IER5, HPCAL1, RCAN3, SORCS3, CALD1, PPP2R2C, PTX3, CBS, GBP1, GULP1, NPAS3, SPAG9, IRAK1BP1, REV3L, SMAD7, GAS2, TAX1BP3, PPP1R9A, FAM20C, SLC4A7, PTPRE, GPHN, ACSL4, CSGALNACT1, CTTNBP2, MALL, NMT2, CPE, PML, HHIPL2, CXCL8, NECTIN3, CDK5R1, ANKRD44, HOXB6, NOVA1, LIMK1, TJP2, GADD45A, CAPS, IDO1, PRKAG2, IL4R, THBS1, PLA2G5, ID1, TMCO4, CXCL14, PCDHA10, IL1R1, MKLN1, SNX22, FABP7, NASP, S100A4, MSL2, CRIM1, TP53, SAPCD1, GNAO1, ARC, PCDHA12, ZXDC, CD99, ARHGEF2, FHOD1, PRKCE, ERBB3, RIN2, KCNN2, DISC1, KLHDC8A, HIP1, EMILIN2, PPM1F, CCDC9B, PHGDH, PXN, MALT1, CTSB, COMTD1, TNFAIP6, PTCHD1, FAM162A, ASCL1, PITPNM1, INHBA, SMAD3, YME1L1, BCL2L11, AGAP2, LAYN, STXBP6, AOX1, KCNJ4, COL9A2, SHC1, IL1A, YAP1, PHLDB2, RFTN2, RABGAP1L, MXRA7, MXD1, REEP1, MTBP, MCFD2, CALM1, ANXA11, ADAMTS1, ATP5PF, ST8SIA1, RORA, PROX1, GPR176, UXS1, ELK3, STRAP, HLF, AP1S3, SKIDA1, PLEKHH2, INSM1, HES5, SOX6, DHRS13, RBM15, RUBCNL, GRIA2, SAMD11, POPDC1, MR1, LMO1, HECTD3, CORO2B, PMP22, ZNF483, TMEM132C, SOX5, PRRX1, LARP6, SEMA6D, PXK, RHOJ, CKAP4, DDIT3, SOX11, CHRM3, MICAL2, LACTB, EDN1, TPM2, GPRC5A, KCTD12, ERBB4, AHNAK, CLGN, LRRN3, IDH1, STMN4, CNTLN, LRATD1, TMEM11, ZNF404, APOBEC3F, FOXO6, RNFT2, HINT3, OSTF1, SRD5A1, TMEM109, NACC2, PPIF, CHCHD10, CFI, GBP3, GPX3, CHST1, EHD2, NAV1, CD44, GPM6A, EHD1, MPRIP, TSLIG1, PTPRZ1, ANKRD13C, SLC35E4, MED26, NMRAL1, NFKBIA, DOCK5, STMN2, MYEF2, SDC3, KCNN3, FGFBP3, HES1, SLC6A6, DLX2, SOX2, UAP1, GPR155, CELF2, CLMP, FAH, GKAP1, SAMD5, DKK1, PHF20L1, RASAL2, GRIK1, NT5DC3, ARK2C, TBC1D8, FREM2, JMJD1C, DEPTOR, SNX13, LATS2, SLC1A2, NRXN3, PDK1, MYO10
Column: pone.0077098.s007.xlsx-Gene_expression-Name
Caption: deregulated miRNAs, according to TargetScan, PicTar, PITA, miRanda and microCosm predicted miRNA target databases (**Table S2**)  Excel file containing the expression data of the 932 genes differentially expressed upon GIC differentiation as normalized logValues, indicating the genes that are also putative targets of any of our 7 validated miRNAs (Gene expression worksheet) and a summary of the results from the analysis of miRNA target prediction databases (miRNA target prediction worksheet). (XLSX)  Click here for additional data file

Genes (493): CXCL14, TGFBR3, SDC1, YAP1, FANCD2, SDC2, RUNX2, BEAN1, SGCB, OSR1, TRAF4, SIPA1L2, CXADR, HES6, PURB, TLE1, CELF2, PALLD, TIAM1, OPTN, RNFT2, PLEKHH1, PFKP, STXBP6, PPM1E, LTBP1, MYCN, PLG, FOXO3, GATA6, DTNA, TMTC1, MYO10, LPAR6, PYCR3, RGS4, SDK1, VANGL2, IFIT2, SULF1, SEZ6L, VGLL4, TRIM36, GRIA2, SYT11, ERP44, CALM1, SP1, EPB41L5, PHF20L1, SNX22, EGLN3, STC1, BCL2L11, HIP1, DST, GNG4, MET, ELOVL7, SMC1A, ABL2, C3orf70, ZIC1, USP53, NFIB, ANGPTL2, SIK1, COBL, DCLK2, GAB1, ZNF91, MAP2, UBN2, PDGFA, AOPEP, ATAD2B, ATF3, CRIM1, DNM3, ACSL4, HOXA7, RAPH1, RAB27A, UAP1, TRIM9, ZBTB47, TGFB2, CSRP2, SLCO4A1, RNF180, GAS7, NR4A1, FOXF1, TAS2R10, SP8, PLD5, SCN4B, REEP1, NKX3-1, MAP6, SGPL1, GRIA3, AKT3, PTCHD1, SEMA6D, GPRC5B, ACSL3, ADORA2B, HDAC8, ZNF616, ERBB3, RASGRP1, CNKSR2, LGR4, KDM7A, AZI2, MYO16, CD2AP, RNF13, KIF1B, DCBLD2, PLLP, SETD5, SORT1, SCLT1, LRATD1, MARK1, CEP68, BEST3, TIMP3, SMTN, CLCF1, CABLES1, MDFIC, CREB5, POPDC1, MYH9, CCND2, PDE4B, VASH1, ARHGAP19, ELAVL4, ELAVL1, HMGCS1, AKT2, ASB9, EVA1C, CARF, LIF, GULP1, SORBS2, SERTAD2, PPP2R2C, CYB5R2, ARHGAP18, HLF, PRRX1, AFF4, NLK, RIN2, THBS1, GATAD2B, ST8SIA2, ANKRD52, BCHE, TJP2, SLIT1, ARL4C, SLC2A3, EIF2AK4, RPS20, PKIB, USP15, GLDC, TGFBR2, VASH2, GPM6A, PCDHA6, NIN, PRR16, NASP, GAB2, SLC41A2, UNC5D, SCARB2, NOVA1, SATB1, SEC63, BRWD1, SHROOM2, NABP1, SORL1, MAP1LC3B, NFIA, GDPD1, NLGN3, OGT, SORBS1, POU3F2, SOBP, CLGN, TRIB3, PHYHIPL, LMO4, MGAT4A, BCAT1, ATL3, CELSR3, SPOCK1, KIAA1549L, GPR137B, CDKN1C, MBTD1, LPL, SOX4, ABHD2, KIT, SLC2A13, KCNMA1, MYO1C, ITGA4, STAU2, TMEM132B, PDGFD, LRP12, CERS6, CHL1, QKI, MEGF11, WWTR1, CASP8, ATP6V1G2, ASCL1, PJA2, CD44, NES, CXCL8, ST6GAL1, PPP1R9A, KIAA1549, APOBEC3F, DACT1, CXCL12, PTX3, PTPRZ1, MARCHF4, PKIA, RGS16, HBP1, SLC35F1, LYPD6, MAGI3, LONRF2, SPATA6, TLN1, N4BP2L1, PCDHA4, SBF2, CALD1, SORCS3, SLC16A9, DHRS2, MR1, SESN2, CHD7, ERBB4, SOX11, TENM4, TMEM106B, NREP, NPNT, MAP3K5, SRSF12, CDKN1B, HNRNPH3, RAB11FIP1, PRTG, ZNF566, CAPN3, SEPTIN3, MACROD2, MTURN, SPTBN1, ALDH6A1, CCND1, CAV1, AKNA, MMP16, PLPPR5, RHOB, GFRA1, MYEF2, SOX5, EIF1, RAI14, FRY, KDM6B, MKLN1, SPRY1, SLC4A7, RPL37, ADAMTS9, ARC, SOX6, TCF4, OGFRL1, VWA5A, LRRC17, SLC1A2, CEMIP, IPO9, HNRNPU, TLL2, PCMTD1, ADAM22, DCX, PTPRG, DYNLT3, AK9, PLAUR, NPAS3, CAVIN1, WWC2, TENM1, ALDH5A1, YPEL1, SEMA3C, RGMB, EFNB2, RND3, MINK1, SAMD8, DKK1, PURG, SLC4A4, ST3GAL6, TRA2B, REV3L, DPYD, RUNX1, LATS2, RGS6, BRINP2, MFAP3L, NAV2, FGF14, PPP2R1B, GP1BB, SLC25A36, PNRC2, SYBU, SLC16A2, MEGF10, SHB, SMAD6, RBPJ, CEP120, PGAP1, SENP7, PCDH19, NR2F1, MXD1, HIPK1, EPB41L4B, PALM2AKAP2, SYNC, MIER3, IL1RAP, GALNT2, ABAT, LHFPL3, CRYAB, RALGPS1, NCOA3, DIP2B, STMN4, ADAMTSL1, SMAD7, CXorf38, NRXN3, ASPNAT, PTHLH, NAV3, CASP6, AHNAK, EPHB3, ZNF160, UXS1, ARAP2, B3GAT2, SYNJ2, HMGA2, NCALD, MEDAG, NMT2, HEG1, STAC, CAMK2B, ALPK2, SNTB1, KLF12, PLEKHH2, GRIK1, FYCO1, KIAA1958, F13A1, ALDH3B1, SNTG1, PFKFB3, KCNJ10, SPAG9, BCL7A, MSL2, PCMTD2, LDLRAD4, EGR3, FCGR2A, COLGALT2, SOX2, SETBP1, H3-3B, WSCD1, KLF9, ZBTB10, STX6, ST8SIA1, GLCCI1, MERTK, C12orf76, GCNT2, RIMS4, SEPTIN8, SLC4A8, EPHA2, SIM2, LIMK1, SLC16A14, CACNA2D3, MPZL1, PROM1, MAP3K14, RAPGEF2, CREBRF, KANK2, ABHD11, TRIB2, SLC1A4, C2orf80, HOMER2, MTR, BCL11A, FREM2, ELAVL3, PDGFC, ADM, INSM1, TENT5A, WSB1, OLFM1, PPM1L, ENAH, CDH6, ZFYVE16, PATZ1, INHBA, SDC4, SHC3, DUSP16, PELI1, TRIM14, NAA16, BACH2, PHLDB2, NXPH1, ARK2C, BOC, MICA, PABPC1L, NTNG2, ZNF148, KIF1A, EDNRB, PCDHA2, MICAL2, LUC7L3, ADCY1, ARHGEF3, GPN1, APPBP2, KCNN2, CADM2, CHST11, MDM4
Column: pone.0077098.s007.xlsx-miRNA_target_prediction-Ensembl_GeneID

Genes (485): CCND1, NLGN3, AKNA, CHST11, CDH6, CREB5, NCALD, ZNF616, NPAS3, PHYHIPL, BCHE, UNC5D, ARL4C, MICAL2, TLL2, MAGI3, NES, DNM3, MTR, DTNA, SP1, ANGPTL2, FGF14, SYNC, SMTN, SRGAP2, ALDH5A1, MEDAG, PALM2AKAP2, PJA2, RPL37, ALDH6A1, HNRNPU, HIP1, RHOB, AOPEP, GPM6A, RAB27A, OLFML3, MYO19, UXS1, RAPH1, MAP3K14, TENM1, SCARB2, SYBU, CELF2, GLCCI1, SEMA6D, SOX11, PTHLH, MACROD2, FCGR2A, SLC16A9, EPHA2, PCDH19, NIN, COBL, ADCY1, PDGFD, KLF9, KDM7A, MMP16, ZNF566, SORL1, ERBB3, SLC16A2, SENP7, F13A1, MDM4, QKI, CLCF1, HEG1, FRY, MERTK, HLF, CASP6, TRIM9, BEAN1, PDGFA, SALL3, CXADR, OGT, MYEF2, CAMK2B, PCMTD1, KDM6B, SYNJ2, WWC2, PROM1, EPB41L5, PRRT2, SESN2, LONRF2, TGFBR3, PALLD, KCNN2, ELOVL7, ZNF160, HDAC8, SETBP1, SOX2, OPTN, OLFM1, KIAA1549, POPDC1, CACNA2D3, GNPAT, EPB41L4B, GP1BB, ATAD2B, SDK1, CHN2, TRIM36, BCL2L11, ADM, RNF13, SGPL1, PHLDB2, PATZ1, SMAD6, LRP12, RAPGEF2, PPM1E, NR2F1, MDFIC, SHROOM2, MAP2, VASH2, NKX3-1, MAP3K5, TAS2R10, GPRC5B, KIAA1549L, CALD1, H3-3B, GAB2, INSM1, REEP1, ARC, CADM2, CEMIP, STMN4, PKIB, GLDC, PPP1R9A, RBPJ, PHF20L1, THBS1, IL1RAP, CARF, MYT1, HES6, SERTAD2, GLUL, DCLK2, DKK1, ABHD11, NMT2, FREM2, KIF1B, EIF2AK4, MYO10, ABL2, GCNT2, PRR16, MARCHF4, PGAP1, BEST3, TMEM106B, PFKP, EFNB2, RGS16, LPL, FOXO3, SYT11, DST, CRYAB, HNRNPH3, STAU2, MSL2, SNX22, LMO4, CDKN1C, ZNF148, RAI14, NME1, SLC1A4, EVA1C, CXCL14, CYB5R2, GULP1, WSB1, SPTBN1, CXCL12, PTCHD1, DACT1, DIP2B, CAV1, SORBS2, MIER3, BRINP2, YPEL1, GATA6, NFIB, YAP1, AKT3, TRA2B, ARHGEF3, SOX4, TRAF4, SLIT1, AZI2, CEP68, APPBP2, OGFRL1, PLLP, GAS7, ST3GAL6, SCN4B, EGR3, TMEM11, ST8SIA2, SPRY1, PYCR3, SLC2A14, TIAM1, TCF4, CXCL8, DPYD, AFF4, VGLL4, RASGRP1, SLC4A7, KIAA1958, CABLES1, USP15, SATB1, MEGF10, PFKFB3, TIMP3, SAMD8, CALM1, MTBP, LIMK1, NFIA, VWA5A, ABHD2, EPHB3, RUNX1, SCLT1, PELI1, PDGFC, CDKN1B, MTURN, NXPH1, PPP2R2C, CD44, RGS4, ZBTB47, LHFPL3, LPAR6, ANKRD52, CNKSR2, SDC2, ADAMTSL1, RIMS4, GAB1, PLEKHH2, PLPPR5, PCDHA10, NOVA1, EIF1, PKIA, POU3F2, LUC7L3, RGMB, PNRC2, BOC, NREP, SLC2A3, DCBLD2, SOX6, PABPC1L, ERBB4, HLCS, CHL1, CD2AP, MGAT4A, EDNRB, UAP1, MKLN1, LTBP1, OSR1, ARAP2, SHC3, KLF12, ELAVL4, MEGF11, MYO16, HOXA7, AK9, SLC4A8, MARK1, NCOA3, AKT2, STX6, BCAT1, GRIA2, SHB, IFIT2, RUNX2, ACSL4, ELAVL3, GPR137B, MAP1LC3B, LRATD1, DCX, GRIA3, STAC, STC1, MICA, NR4A1, PRRX1, BACH2, TMEM132B, ZNF91, PLEKHH1, PTPRG, NAA16, VANGL2, SLC35F1, ST6GAL1, CELSR3, GPN1, FOXF1, SRSF12, DYNLT3, LDLRAD4, PLGLB1, PCDHA12, PLD5, ZIC1, LIF, CRIM1, EGLN3, LYPD6, SIPA1L2, SEZ6L, SLC41A2, CXorf38, SEC63, CAVIN1, ERP44, BCL7A, RNF180, HMGA2, CLGN, MET, NAV3, SPATA6, SEMA3C, PLAUR, NABP1, RGS6, MYCN, TMTC1, KIT, ELAVL1, BRWD1, MYO1C, IPO9, TGFBR2, SLC25A36, MYH9, WWTR1, SOX5, GALNT2, SULF1, LATS2, SPAG9, PPP2R1B, CASP8, ALDH3B1, KANK2, CCND2, RALGPS1, SP8, ACSL3, MINK1, GRIK1, SLC4A4, DUSP16, MXD1, NAV2, USP53, ARK2C, ATP6V1G2, TRIM14, SGCB, ZFYVE16, STXBP6, N4BP2L1, SPOCK1, MFAP3L, SORBS1, MPZL1, AHNAK, SDC1, CEP120, NTNG2, KCNMA1, SNTG1, ADORA2B, HBP1, TGFB2, SORCS3, KCNJ10, ATF3, ASCL1, CHD7, B3GAT2, SDC4, FYCO1, SLC2A13, NLK, SORT1, RIN2, TJP2, ASB3, RNFT2, SLC16A14, REV3L, LGR4, ARHGAP18, HMGCS1, PDE4B, CAPN3, TLN1, RAB11FIP1, NASP, MR1, SETD5, CERS6, PTPRZ1, PURB, ZBTB10, SNTB1, SOBP, SLC1A2, PURG, TLE1, RND3, ZEB1, APOBEC3F, TENT5A, KIF1A, TRIB2, ABAT, TRIB3, SMAD7, ST8SIA1, NPNT, PTX3, ASB9, NRXN3, LRRC17, COLGALT2, GDPD1, DHRS2, CSRP2, FANCD2, MAP6, ADAMTS9, ITGA4, ALPK2, INHBA, ENAH, BCL11A, VASH1, TENM4, HOMER2, SLCO4A1, GNG4, WSCD1
Column: pone.0077098.s007.xlsx-miRNA_target_prediction-Gene_Symbol

Paper: PMC3796557
